Paper: PMC12166883
Source: Rummagene, which extracts columns of genes from supplementary tables. Genes are given as human symbols even where the study used another organism, and not in the table's order.

Column: mmc3.xlsx-Sheet1-Unnamed_12
Genes (147): ABCA12 ABLIM3 ACOX3 ADRA1B AEN AHNAK2 ALG12 ANO5 ASB9 ASPN ATP5MC2 AVPI1 BEAN1 BMAL2 C6 CBX7 CCN1 CCN2 CCT5 CDC25A CDCA7 CDKN1A CDT1 CETP CHCHD10 CHEK1 CNPY2 COL5A2 CPT1A CRYBG3 CTSL CYFIP2 DAPK3 DHCR7 DIPK1B DNAJA4 DNAJB5 DOCK10 E2F1 ECM2 EDARADD EGR1 ETS2 F2RL1 FAM151B FAM53A FAM78B FAT3 FBXO25 FKBP4 FOS FSTL3 GANC GLRX GPX4 HGSNAT HNF4G HSP90AA1 HSPA4 HSPA4L HSPA5 HSPA8 HSPB8 HSPD1 HSPH1 ID3 IDUA IRAG1 ISYNA1 ITGA10 KAT2A KRIT1 LIG1 LMBRD2 LUM MANF MCM2 MCM3 MCM4 MCM5 MED12L MED9 MFAP2 MLEC MRPL12 MRPS26 MT-ATP6 MT-CO1 MT-CO3 MT-CYB MT-ND5 MYOM1 NADSYN1 NDRG1 NIP7 NR2F6 NT5C2 NTNG2 ODC1 PCMTD1 PDLIM1 PGAP2 PHYHD1 PLPPR5 PPIA PRKAA1 PTGES3 PTRH2 RAD17 RANBP3L RASA1 REEP6 RERGL SAAL1 SDF2L1 SEBOX SERP1 SERPINH1 SGCB SHC1 SHROOM3 SLC22A31 SLC25A48 SLC52A3 SLC6A9 SMARCA1 SNAPC3 SP4 SRM SRXN1 ST13 TC2N TCTN1 TENT2 TLCD1 TOMM6 TPCN2 TSEN54 TUBB TUBB4B UGDH UNC93A UPP2 VWA2 ZBTB5 ZEB1 ZNF367

Column: mmc4.xlsx-Sheet1-Unnamed_12
Genes (117): ABCA12 ABHD12 ACSL1 ANKRD29 AVPI1 AZIN1 BCO1 BEAN1 BMPER BRICD5 BST1 C1QL1 CA5A CDC25A CDCA7 CDS2 CDT1 CENATAC CHAC1 CHEK1 CHRM2 CLSPN CPT1A CREBRF CRYBG3 DAPK3 DIPK1B E2F1 E2F8 EAF2 EEF2K EGR1 ELOVL2 FAM78B FANCG FANCL FBXO15 FBXO25 FGF19 FMN2 FN3K FOXP1 FPGS FZD4 GATM GEN1 GLRX GPR155 HAUS1 HELLS HES4 HMGCS1 IL11RA INSIG1 KLB KLHL24 LCAT LIG1 LIPG LONRF3 MANF MAP9 MCM10 MCM2 MCM3 MCM4 MCM5 MFAP3L MMADHC MT-CO1 MYOM1 NADSYN1 NBR1 NDRG1 NMRK2 NPAS2 NRSN1 NUP210L ODC1 ORAI2 P2RY1 PCMTD1 PDCD4 PHLDA2 PLEKHA6 PLIN2 PLXDC1 PPM1E PRR5L PTPN1 RAD51 RAD54L RBFOX3 RIPK4 RRM2 SAPCD2 SIK3 SLC25A48 SLC3A1 SLC5A8 SLC7A2 SRXN1 ST8SIA1 STYX SYNE2 SYNGR1 TBC1D16 TBX3 TIMELESS TLE1 TMEM106C TMEM86A TTLL9 TUBB TUBB4B UHRF1 ZNF367
